Paper: PMC12741578
Source: Rummagene, which extracts columns of genes from supplementary tables. Genes are given as human symbols even where the study used another organism, and not in the table's order.

Column: CJGH-2025-2591387-s003.xlsx-S2-Unnamed_1; CJGH-2025-2591387-s003.xlsx-S5-Unnamed_1
Genes (12): CCL20 CCL4 DNER IL10RB IL17A IL18 IL22RA1 IL2RB IL4 IL7 TGFA TNFSF12

Column: CJGH-2025-2591387-s003.xlsx-S7-Unnamed_3
Genes (14): CCL20 CCL4 DNER IFNG IL10RB IL17A IL18 IL22RA1 IL2RB IL4 IL7 TGFA TNFSF10 TNFSF12
